Paper: PMC12175391
Source: Rummagene, which extracts columns of genes from supplementary tables. Genes are given as human symbols even where the study used another organism, and not in the table's order.

Column: 13287_2025_Article_4437.nxml-Table_1-Gene
Genes (31): ACSM4, ADGRL3, ARHGAP6, CCNO, CHRM3, DMD, GRID2, HS3ST5, KCNH5, MAP3K13, MOBP, MOSPD1, PCDH11X, PNPLA4, RPS6KA6, SLC52A3, SLC9A9, STAG2, SYT1, TCEAL9, TMEM47, TRIM4, TRIM61, ZNF229, ZNF273, ZNF283, ZNF429, ZNF440, ZNF562, ZNF626, ZNF90
